Source: Rummagene, which extracts columns of genes from supplementary tables. Genes are given as human symbols even where the study used another organism, and not in the table's order.

Genes (6): ART3, PCDHB6, PDLIM3, RPS16, TSPO, WNT16
Column: v1.xml-Table_5-Gene_symbol

Paper: PMC7614326
